Paper: PMC10831072
Source: Rummagene, which extracts columns of genes from supplementary tables. Genes are given as human symbols even where the study used another organism, and not in the table's order.

Column: 41467_2024_45270_MOESM1_ESM.pdf-7-AGPAT1
Genes (16): AGPAT2 AKT2 ALDH3B2 ANXA2 BCAP31 CAV1 CD36 DGAT1 DGAT2 FABP3 FABP4 FABP5 GNAI2 GNAS GOT2 LIPE

Column: 41467_2024_45270_MOESM1_ESM.pdf-7-Unnamed_0
Genes (10): AOC3 DBI DGAT2 DLAT FABP4 MCAM PLIN1 PPP1R1A PRKAR2B SORBS1

Column: 41467_2024_45270_MOESM1_ESM.pdf-9-Unnamed_2
Genes (14): ACSF3 ACSL5 CHCHD4 DNAJC11 FAM162A LIPT1 MRS2 NDUFV3 P4HA1 PLIN5 RMND1 SCO2 TIMM17A TIMM23

Column: 41467_2024_45270_MOESM1_ESM.pdf-9-NNT
Genes (11): ATPAF2 BCS1L CALM3 DSTN L2HGDH MIA3 MICOS13 NDRG2 NDUFAF4 PCCA SAMM50

Column: 41467_2024_45270_MOESM1_ESM.pdf-9-TSFM
Genes (11): BCS1L DHODH FAM162A GFM1 GK GPX1 NFS1 NFU1 PCK2 STOML2 TIMM13

Column: 41467_2024_45270_MOESM1_ESM.pdf-11-HSPA12A
Genes (9): ALDH3B2 LAMA4 LAMC1 PDIA4 PLIN4 PRNP PYGB SLC27A1 SNCG

Column: 41467_2024_45270_MOESM1_ESM.pdf-11-MYO1C
Genes (7): ANXA5 CAVIN1 IDH1 LAMA4 SPARC SPTAN1 TLN2

Column: 41467_2024_45270_MOESM1_ESM.pdf-12-Unnamed_1
Genes (9): ALDH3B2 HSPA12A LAMA4 LAMC1 MARCKS PDIA4 PLIN4 PYGB SLC27A1

Column: 41467_2024_45270_MOESM1_ESM.pdf-13-S100A10
Genes (5): BCAP31 DMD HSPG2 NID2 PRKACA

Column: 41467_2024_45270_MOESM6_ESM.xlsx-Supple_Fig_5-Unnamed_1
Genes (546): ABHD10 ABHD5 ACAA2 ACAD9 ACADM ACADS ACADSB ACADVL ACAT1 ACAT2 ACO2 ACOT13 ACOT2 ACSF2 ACSF3 ACSL5 ACSS3 ACTA2 ADCY6 ADH5 ADRB3 AFG3L2 AGPAT1 AGPAT2 AIFM1 AK2 AK3 AK4 AKR1C1 AKR1C2 AKR1C3 AKT2 ALAD ALB ALDH1B1 ALDH3A2 ALDH3B2 ALDH4A1 ALDH5A1 ALDH6A1 ALDOA ALDOC ANXA1 ANXA2 ANXA5 AOC3 APMAP APOA1 APOA2 APOD APOE APOOL AQP7 ARF4 ARG1 ARL6IP1 ASAH1 ASPH ASS1 ATAD3A ATL3 ATP1B3 ATP5F1A ATP5F1B ATP5F1C ATP5F1D ATP5MJ ATP5PB ATP5PD ATP5PO ATP6V1D ATPAF2 AUH BCAP31 BCKDHA BCKDHB BCL2L13 BCS1L BDH1 BLMH BPHL BSG BST1 C1QA C1QB C1QBP C1QC C3 C4B C8G CA3 CALB2 CALD1 CALM3 CAP2 CASP14 CAT CAV1 CAV2 CAVIN1 CAVIN2 CBR4 CD151 CD36 CD47 CD59 CD5L CD9 CDH5 CDKN2C CES2 CFD CFH CFL2 CHCHD3 CHCHD4 CISD1 CISD2 CKMT1B CKMT2 CLYBL CMBL COA3 COBLL1 COL14A1 COL15A1 COL18A1 COL1A1 COL1A2 COL3A1 COL4A1 COL6A1 COL6A2 COL6A3 COMT COPZ2 COQ6 COQ7 COQ8A COQ9 COX4I1 COX5A COX5B COX6A1 COX6B1 COX6C COX7A1 COXFA4 CPM CPT1B CPT2 CRABP2 CRAT CRK CRYAB CS CSAD CSDE1 CSRP1 CST3 CSTA CTSD CUL1 CYB5B CYC1 CYCS DAAM1 DBI DBT DCD DCN DCXR DDT DECR1 DGAT1 DGAT2 DHODH DIABLO DLAT DLD DLST DMD DNAJA3 DNAJC11 DNAJC3 DNM1L DPM1 DPP4 DPT DSC1 DSG1 DSP DSTN ECH1 ECHDC2 ECHDC3 ECHS1 ECI1 ECI2 EFNB1 EHBP1 EHD2 EHHADH EIF3C ENAH EPB41L1 EPHX1 EPS8 ESYT1 ETFA ETFB ETFDH FABP3 FABP4 FABP5 FAH FAHD1 FAHD2A FAM162A FASN FBF1 FBLN5 FBN1 FDX1 FECH FERMT2 FH FHL1 FIS1 FLG FLG2 FLNA FMOD FTL GALNT2 GATD3 GBE1 GCDH GCSH GFM1 GGCT GHITM GK GLUD1 GNAI1 GNAI2 GNAS GNG2 GOT2 GPAM GPD1 GPD2 GPI GPX1 GRN GRPEL1 GSN GSTK1 GSTM2 GSTZ1 H1-4 H3C15 HADH HADHA HADHB HDDC2 HDGFL3 HDHD3 HEPACAM HIBADH HIBCH HINT2 HK2 HLA-B HLA-DRB5 HMGCL HP HPX HRNR HSD17B10 HSDL2 HSPA12A HSPA2 HSPA9 HSPB6 HSPD1 HSPE1 HSPG2 IARS2 IDE IDH1 IDH3A IDH3B IDH3G IMMT ISOC2 ITGA7 IVD KGD4 KTN1 L2HGDH LAMA4 LAMB2 LAMC1 LANCL1 LDHD LEMD2 LETM1 LGALS1 LGALS3 LGALS3BP LIMS1 LIMS2 LIPE LIPT1 LONP1 LPL LRP1 LRPPRC MACROD1 MARCKS MCAM MCCC2 MDH2 MFAP4 MFAP5 MGLL MGST3 MIA3 MICOS13 MLYCD MMAA MMAB MMUT MOCS1 MPC2 MRPL12 MRPL46 MRPL50 MRPS22 MRPS27 MRPS7 MRS2 MT-ATP6 MT-CO2 MT1G MTHFD1 MTIF2 MTX2 MYH11 MYL9 MYLK MYO1C NADK2 NAPG NDRG2 NDUFA10 NDUFA11 NDUFA13 NDUFA2 NDUFA3 NDUFA5 NDUFA6 NDUFA7 NDUFA8 NDUFA9 NDUFAF2 NDUFAF4 NDUFB1 NDUFB10 NDUFB11 NDUFB4 NDUFB5 NDUFB6 NDUFB7 NDUFB8 NDUFB9 NDUFC2 NDUFS1 NDUFS2 NDUFS3 NDUFS4 NDUFS5 NDUFS6 NDUFS7 NDUFS8 NDUFV1 NDUFV3 NFS1 NFU1 NID1 NID2 NIPSNAP2 NIPSNAP3A NNT NUBPL NUCB1 OGDH ORM1 OXCT1 OXSM P4HA1 PARVA PCBD1 PCCA PCCB PCK2 PDE3B PDHA1 PDHB PDHX PDIA4 PDK1 PDK2 PDLIM7 PEA15 PECR PGD PHB1 PHB2 PITPNA PLAAT3 PLCD1 PLEKHO2 PLIN1 PLIN3 PLIN4 PLIN5 PLXDC2 PMPCA PMPCB PNPLA2 PNPT1 PODXL PPIF PPP1R1A PRDX3 PRDX5 PRELP PRKACA PRKACB PRKAR2A PRKAR2B PRNP PRXL2A PSAP PTCD3 PTGES2 PTMS PXN PYGB PYGL QDPR RAB13 RAB21 RAC1 RBP4 RDH5 RHEB RMND1 S100A10 SAMM50 SAR1A SAR1B SARS2 SCD SCO1 SCO2 SDHA SDHB SDHC SETD7 SGCB SGCD SGCE SGCG SHMT1 SIRT3 SLC16A7 SLC25A10 SLC25A11 SLC25A20 SLC25A22 SLC25A3 SLC25A4 SLC25A5 SLC25A6 SLC27A1 SLC27A2 SLMAP SMOC1 SNCG SNTB2 SOD2 SOD3 SORBS1 SPARC SPTAN1 SPTB SPTBN1 STOML2 STUB1 SUCLA2 SUCLG1 SUCLG2 TFRC TGM2 TIMM13 TIMM17A TIMM21 TIMM23 TIMM44 TIMM50 TIMMDC1 TLN2 TMEM120A TMT1A TOMM22 TOMM40 TOMM70 TPPP3 TRAP1 TSFM TSPO TUFM TXN2 TXNDC5 TXNRD2 UCP1 UQCC1 UQCC2 UQCR10 UQCRB UQCRC1 UQCRC2 UQCRFS1 UQCRH UQCRQ VCL VDAC1 VDAC2 VDAC3 VIM VKORC1L1 WARS1 YARS2
